Gene lists read by software from the paper's tables and supplementary files (Rummagene). Names were converted to human gene symbols, whatever the organism studied; row order is not kept.

Genes (7): AIM2, NLRC4, NLRP1, NLRP12, NLRP3, NLRP6, NLRP7
Column: v1.xml-Table_1-Target

Paper: PMC4774865
